Paper: PMC12731125
Source: Rummagene, which extracts columns of genes from supplementary tables. Genes are given as human symbols even where the study used another organism, and not in the table's order.

Column: biomimetics-10-00837.nxml-Table_3-Image; biomimetics-10-00837.nxml-Table_4-Image; biomimetics-10-00837.nxml-Table_5-Image; biomimetics-10-00837.nxml-Table_6-Image; biomimetics-10-00837.nxml-Table_7-Image; and 3 more
Genes (10): F11, F7, F3, ATP5PF, F10, F2, F5, F12, F9, F8
